Paper: PMC12026702
Gene lists read by software from the paper's tables and supplementary files (Rummagene). Names were converted to human gene symbols, whatever the organism studied; row order is not kept.

Column: ijms-26-03624.nxml-Table_1-Category
Genes (11): ZC3H13, YTHDF3, WTAP, HNRNPA2B1, ALKBH5, HNRNPC, YTHDF2, YTHDC2, YTHDC1, METTL16, METTL14

Column: ijms-26-03624.nxml-Table_2-Category
Genes (21): OPA1, MFN1, BNIP3, BAX, FIS1, MICU2, RIPK1, RIPK3, MIEF2, SMDT1, PPRC1, GPX4, SLC8B1, MFF, FUNDC1, MCUR1, TFAM, PRX, MIEF1, MFN2, MICU1

Column: ijms-26-03624.nxml-Table_4-Factor
Genes (10): MTHFD2, ECSIT, LONP1, RRM2B, OLA1, TRAF6, COXFA4, DCP2, APOE, PDK4
